Gene lists read by software from the paper's tables and supplementary files (Rummagene). Names were converted to human gene symbols, whatever the organism studied; row order is not kept.

Genes (14): ARL13B, BMP4, AGTR2, ANLN, ALG13, AGT, AGTR1, COQ8B, ANKS3, ANKS6, ACTN4, AHI1, APOL1, BMP2
Column: 10157_2025_2675_MOESM2_ESM.docx-0-ACE

Genes (14): CDC5L, CD2AP, CTDNEP1, CHRM3, CC2D2A, CEP41, CEP164, CEP290, CEP83, COQ6, CITED1, CHD4, CSPP1, CHD1L
Column: 10157_2025_2675_MOESM2_ESM.docx-0-BMP7

Genes (14): CXCR4, FRAS1, FAT3, FAT4, DSTYK, FGF20, FGF2, EYA1, FREM1, DCDC2, FOXD1, FREM2, EP300, FGF9
Column: 10157_2025_2675_MOESM2_ESM.docx-0-CXCL12

Genes (13): INVS, GDNF, GREM1, GLIS2, HNF1B, GRIP1, INPP5E, HOXD11, IFT81, FZD8, GATA3, HOXA13, IFT172
Column: 10157_2025_2675_MOESM2_ESM.docx-0-FZD4

Genes (14): NEK8, ANOS1, KIAA0586, MDM2, NPHP4, MUC1, NPHP3, LMNA, LAMB2, MKKS, NPHP1, ITGA8, MYO1E, LMX1B
Column: 10157_2025_2675_MOESM2_ESM.docx-0-IQCB1

Genes (13): PAX8, PLCE1, OSR1, NUP133, PDE6D, REN, PAX2, NUP107, PKD2, OFD1, PKD1, PODXL, PKHD1
Column: 10157_2025_2675_MOESM2_ESM.docx-0-NPHS2

Genes (13): TBX1, ROR1, SDCCAG8, SOX17, SIX2, ROR2, SRGAP1, SIX5, SPRY1, SLIT2, SIX1, ROBO2, SALL1
Column: 10157_2025_2675_MOESM2_ESM.docx-0-RET

Genes (14): TP53, WNT11, VANGL2, TMEM237, TTC21B, WDR19, TNXB, UPK3A, TRPC6, TRAP1, TMEM231, UMOD, TMEM67, TMEM138
Column: 10157_2025_2675_MOESM2_ESM.docx-0-TBX18

Genes (7): WT1, WNT7B, WNT7A, WNT5A, WNT9B, ZEB2, ZNF423
Column: 10157_2025_2675_MOESM2_ESM.docx-0-WNT4

Genes (14): ANKS6, ALG13, AHI1, COQ8B, ALMS1, ARL6, AGTR1, AGT, AGTR2, ARL13B, ANLN, ANKS3, APOL1, ACTN4
Column: 10157_2025_2675_MOESM2_ESM.docx-1-ACE

Genes (14): BBIP1, BBS1, BBS10, BBS2, CPLANE1, BMP7, BBS7, BMP2, BBS12, BBS5, BBS4, B9D2, BMP4, CC2D2A
Column: 10157_2025_2675_MOESM2_ESM.docx-1-B9D1

Genes (14): CHRM3, CEP41, CEP120, CSPP1, CEP290, CEP164, CHD4, CEP104, CHD1L, CENPF, CEP83, CDC5L, COQ6, CITED1
Column: 10157_2025_2675_MOESM2_ESM.docx-1-CD2AP

Genes (14): FAT4, EP300, FGF9, DSTYK, CXCL12, FGFR2, DDX59, FGF20, DYNC2H1, DCDC2, CXCR4, EYA1, FGF2, FAT3
Column: 10157_2025_2675_MOESM2_ESM.docx-1-CTDNEP1

Genes (14): HNF1B, FRAS1, FZD4, GDNF, GRIP1, FREM1, GREM1, HOXA13, GATA3, FREM2, HOXD11, FZD8, GLIS2, GANAB
Column: 10157_2025_2675_MOESM2_ESM.docx-1-FOXD1

Genes (14): IQCB1, IFT43, KIAA0586, IFT140, IFT81, INVS, ITGA8, ANOS1, KIF14, IFT122, IFT172, INPP5E, LAMB2, IFT27
Column: 10157_2025_2675_MOESM2_ESM.docx-1-IFN2

Genes (14): NPHS2, MUC1, MKS1, NPHP1, NEK1, NODAL, MDM2, NEK8, NPHP4, MKKS, MYO1E, LZTFL1, LMX1B, NPHP3
Column: 10157_2025_2675_MOESM2_ESM.docx-1-LMNA

Genes (13): OSR1, PAX2, PAX8, PDE6D, PODXL, PLCE1, PKHD1, BBS9, OFD1, PKD1, PKD2, REN, NUP133
Column: 10157_2025_2675_MOESM2_ESM.docx-1-NUP107

Genes (13): SDCCAG8, SPRY1, ROR1, SOX17, TBC1D1, SRGAP1, SIX2, SLIT2, SIX1, ROBO2, ROR2, SALL1, SIX5
Column: 10157_2025_2675_MOESM2_ESM.docx-1-RET

Genes (14): IFT54, TP53, TRAP1, TBX18, TNXB, TMEM231, TMEM237, TCTN2, TMEM67, TRIM32, TMEM138, TRPC6, TMEM216, TCTN3
Column: 10157_2025_2675_MOESM2_ESM.docx-1-TBX1

Genes (14): WNT5A, WDR19, WDPCP, VANGL2, TTC8, UPK3A, TSC2, UMOD, TTC21B, DYNC2I1, WDR35, WNT7A, WNT4, DYNC2I2
Column: 10157_2025_2675_MOESM2_ESM.docx-1-TSC1

Genes (6): ZNF423, ZEB2, WNT11, WT1, XPNPEP3, WNT9B
Column: 10157_2025_2675_MOESM2_ESM.docx-1-WNT7B

Genes (14): AGT, ATXN10, B9D2, BBIP1, AGTR1, AHI1, ALMS1, ARL13B, ALG9, ANKS6, ANKS3, B9D1, AGTR2, ARL6
Column: 10157_2025_2675_MOESM2_ESM.docx-2-ACE; 10157_2025_2675_MOESM2_ESM.docx-3-ACE

Genes (14): CDC5L, BBS2, CC2D2A, BBS4, BBS7, CENPF, CCDC28B, BBS12, CFAP410, CPLANE1, C2CD3, BBS10, CEP19, BBS5
Column: 10157_2025_2675_MOESM2_ESM.docx-2-BBS1; 10157_2025_2675_MOESM2_ESM.docx-3-BBS1

Genes (14): CEP120, CEP164, CHD1L, DSTYK, CEP104, CEP290, CTDNEP1, CITED1, CEP83, CSPP1, DDX59, CHD4, CHRM3, DCDC2
Column: 10157_2025_2675_MOESM2_ESM.docx-2-CEP41; 10157_2025_2675_MOESM2_ESM.docx-3-CEP41

Genes (14): FREM2, EXOC8, EVC, EVC2, EP300, FGF9, FGFR2, FAN1, FREM1, EXOC4, FGF20, EYA1, DZIP1L, FRAS1
Column: 10157_2025_2675_MOESM2_ESM.docx-2-DYNC2H1; 10157_2025_2675_MOESM2_ESM.docx-3-DYNC2H1

Genes (13): HPRT1, GRIP1, GLIS3, GDNF, HOXA13, GATA3, GLIS2, HNF1B, IFT43, ARHGAP35, IFT27, HYLS1, CILK1
Column: 10157_2025_2675_MOESM2_ESM.docx-2-GANAB; 10157_2025_2675_MOESM2_ESM.docx-3-GANAB

Genes (14): ANOS1, IFT81, IQCB1, KIF7, KIAA0586, IFT122, INPP5E, ITGA8, JAG1, KIF14, IFT172, INVS, IFT140, LIFR
Column: 10157_2025_2675_MOESM2_ESM.docx-2-IFT80; 10157_2025_2675_MOESM2_ESM.docx-3-IFT80

Genes (14): NPHP3, MKKS, OFD1, NPHP1, PBX1, NEK8, MUC1, LMX1B, LZTFL1, MKS1, PAX2, NPHP4, NEK1, PAX8
Column: 10157_2025_2675_MOESM2_ESM.docx-2-LMNA; 10157_2025_2675_MOESM2_ESM.docx-3-LMNA

Genes (13): PIBF1, BBS9, SCLT1, PKD1, REN, RET, SALL1, PKHD1, SDCCAG8, SEC61A1, SARS2, ROBO2, PKD2
Column: 10157_2025_2675_MOESM2_ESM.docx-2-PDE6D; 10157_2025_2675_MOESM2_ESM.docx-3-PDE6D

Genes (14): SPRY1, SRGAP1, SLIT2, SIX2, TMEM67, SOX17, TBX1, TBX18, TCTN1, TBC1D32, TCTN2, TBC1D1, SIX5, TCTN3
Column: 10157_2025_2675_MOESM2_ESM.docx-2-SIX1; 10157_2025_2675_MOESM2_ESM.docx-3-SIX1

Genes (14): TMEM216, TMEM138, IFT54, TMEM231, TRIM32, TNXB, VANGL2, TMEM237, TSC1, TTBK2, TTC21B, TSC2, UMOD, TTC8
Column: 10157_2025_2675_MOESM2_ESM.docx-2-TMEM107; 10157_2025_2675_MOESM2_ESM.docx-3-TMEM107

Genes (8): WNT4, DYNC2I1, XPNPEP3, WDR19, ZNF423, DYNC2I2, WDR35, WT1
Column: 10157_2025_2675_MOESM2_ESM.docx-2-WDPCP; 10157_2025_2675_MOESM2_ESM.docx-3-WDPCP

Genes (17): ALMS1, ARL13B, AHI1, ARL3, AGT, BBIP1, B9D1, ALG8, ARL6, AGTR1, ANKS6, ALG9, B9D2, ARMC9, ACTG2, ATXN10, AGTR2
Column: 10157_2025_2675_MOESM2_ESM.docx-4-ACE

Genes (17): CPLANE1, CDKN1C, BBS4, BICC1, CCDC28B, BBS12, CEP41, BBS2, CDC5L, BBS9, BBS10, C2CD3, CFAP418, BBS5, BBS7, CC2D2A, CENPF
Column: 10157_2025_2675_MOESM2_ESM.docx-4-BBS1

Genes (17): DSTYK, DNAJB11, CEP120, CHD4, CHRM3, CEP290, CRB2, DDX59, CHD1L, DZIP1L, DCDC2, CHD7, CEP104, CITED1, CSPP1, CEP164, DYNC2H1
Column: 10157_2025_2675_MOESM2_ESM.docx-4-CEP83

Genes (17): FGFR2, EXOC4, EXOC8, FAN1, GDNF, GDF11, EVC2, FREM1, GEN1, GATA3, FREM2, EYA1, EVC, FRAS1, FGF20, FGFR1, GANAB
Column: 10157_2025_2675_MOESM2_ESM.docx-4-EP300

Genes (17): HPSE2, IFT57, HYLS1, HNF1B, GREM1, IFT27, HOXA13, GREB1L, HPRT1, GRIP1, INF2, GLIS2, IFT74, GPC3, GLIS3, IFT43, IFT52
Column: 10157_2025_2675_MOESM2_ESM.docx-4-GFRA1

Genes (17): IQCB1, INTU, IFT122, ANOS1, KATNIP, ITGA8, KIAA0586, INVS, KIF7, KIF14, IFT140, INPP5E, KIAA0753, LMX1B, IFT81, JAG1, IFT172
Column: 10157_2025_2675_MOESM2_ESM.docx-4-IFT80

Genes (17): MAPKBP1, NPHP1, NEK1, MKKS, MKS1, PAX8, PAX2, LZTFL1, PDE6D, LRP5, MUC1, NEK8, NOTCH2, PBX1, NPHP3, OFD1, NPHP4
Column: 10157_2025_2675_MOESM2_ESM.docx-4-LRIG2

Genes (17): ROBO2, PKD1, RET, SCLT1, PKHD1, REN, SLIT2, SIX1, SARS2, SOX9, RPGRIP1L, SDCCAG8, SALL1, PKD2, SIX2, SIX5, SEC61A1
Column: 10157_2025_2675_MOESM2_ESM.docx-4-PIBF1

Genes (17): TCTN1, TBC1D32, TCTN2, TBX18, SUFU, TBX1, SOX17, TMEM216, SPRY1, TMEM237, DYNLT2B, SRGAP1, TMEM138, TCTN3, TMEM67, TMEM231, TMEM107
Column: 10157_2025_2675_MOESM2_ESM.docx-4-SOX11

Genes (18): TRIM32, XPNPEP3, TSC1, WT1, TTC8, WDPCP, TSC2, WDR19, UMOD, IFT54, VANGL2, DYNC2I1, DYNC2I2, WNT4, TTC21B, WDR35, UPK3A, ZNF423
Column: 10157_2025_2675_MOESM2_ESM.docx-4-TNXB

Genes (14): AHI1, ARL13B, AGTR2, ALMS1, ARL6, ARMC9, ALG9, AGT, ANKS6, ALG8, ARL3, ACTG2, ADAMTS9, AGTR1
Column: 10157_2025_2675_MOESM2_ESM.docx-5-ACE

Genes (14): BBS9, BBS10, BBS2, BBIP1, B9D2, BBS12, B9D1, BBS1, BICC1, BBS7, CPLANE1, C2CD3, BBS5, BBS4
Column: 10157_2025_2675_MOESM2_ESM.docx-5-ATXN10

Genes (14): CHD1L, CDKN1C, CEP83, CCDC28B, CDC5L, CC2D2A, CHD7, CENPF, CEP120, CEP41, CEP164, CEP104, CEP290, CHD4
Column: 10157_2025_2675_MOESM2_ESM.docx-5-C8orf37

Genes (14): EXOC4, CITED1, DZIP1L, CRB2, EVC2, DSTYK, EP300, DDX59, EXOC8, DNAJB11, CSPP1, DCDC2, DYNC2H1, EVC
Column: 10157_2025_2675_MOESM2_ESM.docx-5-CHRM3

Genes (14): FREM2, GATA3, FGF20, GDF11, FGFR1, FREM1, GANAB, GDNF, GLIS2, FGFR2, FAN1, FRAS1, GEN1, GFRA1
Column: 10157_2025_2675_MOESM2_ESM.docx-5-EYA1

Genes (14): GREB1L, GRIP1, HYLS1, IFT52, IFT57, HPRT1, INF2, HPSE2, HNF1B, GPC3, HOXA13, GREM1, IFT27, IFT43
Column: 10157_2025_2675_MOESM2_ESM.docx-5-GLIS3

Genes (14): KATNIP, INTU, IFT140, IFT81, INVS, ANOS1, IFT80, ITGA8, KIAA0586, IFT172, IFT122, IQCB1, JAG1, INPP5E
Column: 10157_2025_2675_MOESM2_ESM.docx-5-IFT74

Genes (14): KIF14, LZTFL1, KIF7, MKS1, MUC1, LMX1B, NEK1, LRIG2, MKKS, MAPKBP1, NOTCH2, NPHP1, LRP5, NEK8
Column: 10157_2025_2675_MOESM2_ESM.docx-5-KIAA0753

Genes (14): PAX2, PKD2, RPGRIP1L, PBX1, PKHD1, PAX8, RET, PIBF1, PDE6D, REN, ROBO2, NPHP4, OFD1, PKD1
Column: 10157_2025_2675_MOESM2_ESM.docx-5-NPHP3

Genes (14): SRGAP1, SCLT1, SARS2, SIX2, SOX11, SOX9, SIX1, SDCCAG8, SON, SOX17, SIX5, SPRY1, SLIT2, SEC61A1
Column: 10157_2025_2675_MOESM2_ESM.docx-5-SALL1

Genes (14): TNXB, TBC1D32, TCTN3, TBX18, DYNLT2B, TMEM107, TMEM237, TMEM231, TCTN1, TBX1, TCTN2, TMEM138, TMEM67, TMEM216
Column: 10157_2025_2675_MOESM2_ESM.docx-5-SUFU

Genes (14): WDR19, DYNC2I2, TTC8, TSC1, TSC2, TTC21B, WDPCP, WDR35, UPK3A, VANGL2, TRIM32, DYNC2I1, UMOD, WNT4
Column: 10157_2025_2675_MOESM2_ESM.docx-5-TRAF3IP1

Genes (19): ALMS1, BBS1, ATXN10, AGT, ALG9, ARL6, AGTR1, ANKS6, B9D1, AHI1, ADAMTS9, ARMC9, B9D2, ARL3, BBIP1, ARL13B, ACTG2, AGTR2, ALG8
Column: 10157_2025_2675_MOESM2_ESM.docx-6-ACE

Genes (19): CDKN1C, CDC5L, CEP41, BBS5, C2CD3, CPLANE1, BICC1, CC2D2A, BBS7, CEP104, BBS9, CFAP418, CENPF, CCDC28B, BBS12, CEP83, BBS4, BBS10, CEP120
Column: 10157_2025_2675_MOESM2_ESM.docx-6-BBS2

Genes (19): EP300, CSPP1, DNAJB11, DSTYK, DZIP1L, DDX59, CEP290, DCDC2, CHD4, CHD1L, CHD7, DYNC2LI1, CHRNA3, CLCN5, CHRM3, CRB2, CITED1, DYNC2H1, EVC
Column: 10157_2025_2675_MOESM2_ESM.docx-6-CEP164

Genes (19): FAM149B1, GANAB, FGF20, FREM2, GEN1, GLIS3, FGFR2, EXOC4, FREM1, GFRA1, FAN1, FRAS1, GDNF, EXOC8, EYA1, GATA3, FGFR1, GLIS2, GDF11
Column: 10157_2025_2675_MOESM2_ESM.docx-6-EVC2

Genes (19): IFT57, IFT81, HOXA11, IFT52, GREB1L, HYLS1, IFT27, HPSE2, IFT80, GRIP1, IFT74, IFT122, GREM1, HOXA13, IFT140, INF2, HPRT1, IFT43, HNF1B
Column: 10157_2025_2675_MOESM2_ESM.docx-6-GPC3

Genes (19): JAG1, INVS, MKKS, INPP5E, KIAA0753, KIF7, MAPKBP1, KATNIP, LRIG2, KIAA0586, ANOS1, INTU, IQCB1, LZTFL1, KIF14, MAFB, LMX1B, ITGA8, LRP5
Column: 10157_2025_2675_MOESM2_ESM.docx-6-IFT172

Genes (19): NEK1, REN, PIBF1, PKD2, PKHD1, OCRL, PAX8, PKD1, NPHP3, MUC1, NPHP1, PAX2, NRIP1, NOTCH2, OFD1, NEK8, PBX1, PDE6D, NPHP4
Column: 10157_2025_2675_MOESM2_ESM.docx-6-MKS1

Genes (19): SON, SIX1, SPRY1, SIX2, SDCCAG8, SOX17, SALL1, SCLT1, SARS2, SEC61A1, SRGAP1, SOX11, ROBO2, RPGRIP1L, SIX5, SUFU, SLIT2, SOX9, SLC20A1
Column: 10157_2025_2675_MOESM2_ESM.docx-6-RET

Genes (19): TMEM138, TBX1, TBX18, DYNLT2B, TSC1, TCTN2, IFT54, TCTN3, TRIM32, TMEM107, TMEM216, TMEM231, TCTN1, TSC2, TNXB, TMEM67, TMEM237, TTC8, TBX6
Column: 10157_2025_2675_MOESM2_ESM.docx-6-TBC1D32

Genes (12): WT1, DYNC2I1, XPNPEP3, ZNF423, WDR19, WDR35, WDPCP, UPK3A, DYNC2I2, UMOD, WNT4, VANGL2
Column: 10157_2025_2675_MOESM2_ESM.docx-6-TTC21B

Genes (15): ALMS1, AHI1, ATXN10, ANKS6, ALG8, ARL6, AGTR2, B9D1, AGTR1, ACTG2, ARMC9, ALG9, ARL3, AGT, ARL13B
Column: 10157_2025_2675_MOESM2_ESM.docx-7-ACE

Genes (15): BICC1, BBS10, BBS4, BBS1, ZNG1A, C2CD3, CPLANE1, BBS7, BBS12, CC2D2A, BBS5, BBS2, CCDC28B, BBIP1, BBS9
Column: 10157_2025_2675_MOESM2_ESM.docx-7-B9D2

Genes (15): CEP290, CHRNA3, CHRM3, CHD1L, CDKN1C, CHD7, CHD4, CENPF, CEP120, CEP41, CLCN5, CEP164, CFAP418, CEP83, CEP104
Column: 10157_2025_2675_MOESM2_ESM.docx-7-CDC5L

Genes (15): DDX59, EP300, EVC2, DYNC2H1, DYNC2LI1, DNAJB11, EXOC8, DCDC2, DSTYK, EXOC4, EYA1, EVC, DZIP1L, FAM149B1, CSPP1
Column: 10157_2025_2675_MOESM2_ESM.docx-7-CRB2

Genes (15): GDF11, GDNF, GFRA1, FREM2, GPC3, FGFR2, GATA3, GLIS3, GLIS2, FREM1, GREB1L, FRAS1, FGFR1, FGF20, GANAB
Column: 10157_2025_2675_MOESM2_ESM.docx-7-FAN1

Genes (15): HPSE2, IFT81, IFT74, HOXA13, IFT43, IFT52, IFT122, IFT80, INF2, HPRT1, HNF1B, HOXA11, IFT57, HYLS1, IFT27
Column: 10157_2025_2675_MOESM2_ESM.docx-7-GRIP1

Genes (15): INVS, JAG1, KIF14, KATNIP, INPP5E, INTU, KIF7, IQCB1, LMOD1, IFT172, LMX1B, KIAA0586, ITGA8, ANOS1, KIAA0753
Column: 10157_2025_2675_MOESM2_ESM.docx-7-IFT140

Genes (15): LRP5, NEK8, MUC1, NOTCH2, MKKS, MYL9, MKS1, NPHP3, MYH11, MAFB, NPHP1, LZTFL1, MAPKBP1, MYLK, NEK1
Column: 10157_2025_2675_MOESM2_ESM.docx-7-LRIG2

Genes (15): PKHD1, PDE6D, PBX1, RET, PKD2, PAX2, PAX8, NRIP1, RPGRIP1L, OFD1, PIBF1, ROBO2, REN, OCRL, PKD1
Column: 10157_2025_2675_MOESM2_ESM.docx-7-NPHP4

Genes (15): TBX18, SDCCAG8, SUFU, SARS2, SOX9, SIX2, SCLT1, SEC61A1, SON, DYNLT2B, SOX17, SIX1, SIX5, TBX1, TCTN1
Column: 10157_2025_2675_MOESM2_ESM.docx-7-SALL1

Genes (15): TMEM216, TNXB, TRIM32, TMEM231, TCTN3, TMEM237, TMEM107, TSC2, TTC8, IFT54, TTC21B, TMEM138, TOGARAM1, TMEM67, TSC1
Column: 10157_2025_2675_MOESM2_ESM.docx-7-TCTN2

Genes (11): WDR35, VANGL2, XPNPEP3, DYNC2I2, UPK3A, WDR19, WNT4, WT1, ZNF423, DYNC2I1, WDPCP
Column: 10157_2025_2675_MOESM2_ESM.docx-7-UMOD

Genes (15): B9D2, ARL6, ANKS6, AGTR2, ARL3, AHI1, ALG9, ACTG2, ARMC9, ARL13B, ALMS1, AGT, ALG8, B9D1, AGTR1
Column: 10157_2025_2675_MOESM2_ESM.docx-8-ACE

Genes (15): BBS5, BBS7, C2CD3, BBS1, CCDC28B, BBS4, BBS10, CPLANE1, CC2D2A, BBS2, BBS12, BBS9, CDKN1C, ZNG1A, BICC1
Column: 10157_2025_2675_MOESM2_ESM.docx-8-BBIP1

Genes (15): CFAP418, CLCN5, CEP120, CHRM3, CEP41, CHRNA3, CEP290, CEP104, CSPP1, CRB2, DCDC2, CEP164, CHD7, CEP83, CHD4
Column: 10157_2025_2675_MOESM2_ESM.docx-8-CENPF

Genes (15): EYA1, FGFR1, EP300, DNAJB11, EVC, DYNC2H1, FGF20, EXOC8, EXOC4, FAN1, DSTYK, DYNC2LI1, DZIP1L, FAM149B1, EVC2
Column: 10157_2025_2675_MOESM2_ESM.docx-8-DDX59

Genes (15): GANAB, GLIS2, FRAS1, GLIS3, FREM2, GFRA1, GDNF, GPC3, HOXA11, HNF1B, GATA3, GREB1L, GRIP1, GDF11, FREM1
Column: 10157_2025_2675_MOESM2_ESM.docx-8-FGFR2

Genes (15): HPSE2, IFT43, HYLS1, IFT172, IFT27, INF2, IFT140, IFT57, INPP5E, IFT74, IFT122, IFT80, IFT81, IFT52, HPRT1
Column: 10157_2025_2675_MOESM2_ESM.docx-8-HOXA13

Genes (15): LMOD1, INVS, LRIG2, KATNIP, KIAA0586, LRP5, LMX1B, KIF14, KIAA0753, LZTFL1, IQCB1, JAG1, ITGA8, KIF7, ANOS1
Column: 10157_2025_2675_MOESM2_ESM.docx-8-INTU

Genes (15): NPHP3, NOTCH2, NRIP1, MKKS, NEK8, NPHP4, MKS1, NPHP1, NEK1, MUC1, MYL9, MAPKBP1, OCRL, MYH11, MYLK
Column: 10157_2025_2675_MOESM2_ESM.docx-8-MAFB

Genes (15): PIBF1, REN, SALL1, PKD2, PDE6D, PAX2, SCLT1, PAX8, PBX1, ROBO2, RPGRIP1L, PKD1, SARS2, PKHD1, RET
Column: 10157_2025_2675_MOESM2_ESM.docx-8-OFD1

Genes (15): TCTN3, TMEM107, SIX2, SUFU, TBX1, SIX5, SIX1, TBX18, SEC61A1, TMEM67, SOX17, DYNLT2B, SOX9, TCTN1, TCTN2
Column: 10157_2025_2675_MOESM2_ESM.docx-8-SDCCAG8

Genes (15): TSC2, TXNDC15, TOGARAM1, TTC8, UPK3A, TMEM216, TNXB, TMEM218, TMEM231, IFT54, UMOD, TTC21B, TMEM237, TRIM32, TSC1
Column: 10157_2025_2675_MOESM2_ESM.docx-8-TMEM138

Genes (9): DYNC2I1, XPNPEP3, WDR19, WNT4, DYNC2I2, WDR35, WDPCP, ZNF423, WT1
Column: 10157_2025_2675_MOESM2_ESM.docx-8-VANGL2

Genes (17): ARL6, AHI1, ALG9, ACTG2, ALG8, ANKS6, ARL13B, AGTR1, B9D2, AGT, B9D1, AGTR2, ALMS1, ANOS1, ARL3, ALG5, ARMC9
Column: 10157_2025_2675_MOESM2_ESM.docx-9-ACE

Genes (17): CC2D2A, CENPF, BBS12, CCDC28B, C2CD3, BBS9, BBS1, BBS2, BBS5, CPLANE1, CDKN1C, BBS10, CFAP418, ZNG1A, BBS7, BICC1, BBS4
Column: 10157_2025_2675_MOESM2_ESM.docx-9-BBIP1

Genes (17): DCDC2, CHRM3, DDX59, CRB2, CHRNA3, CEP290, CEP120, CLCN5, CEP83, CEP164, DSTYK, DACT1, CHD4, CSPP1, DNAJB11, CEP104, CHD7
Column: 10157_2025_2675_MOESM2_ESM.docx-9-CEP41

Genes (17): EYA1, FGFR2, DYNC2LI1, FGF20, FAM149B1, EXOC8, EVC2, FREM2, FRAS1, EXOC4, DZIP1L, GANAB, FGFR1, FREM1, FAN1, EP300, EVC
Column: 10157_2025_2675_MOESM2_ESM.docx-9-DYNC2H1

Genes (17): IFT43, GDNF, HOXA13, IFT52, GPC3, IFT27, GFRA1, INF2, GLIS2, HOXA11, HPSE2, GDF11, HYLS1, GREB1L, GRIP1, HNF1B, HPRT1
Column: 10157_2025_2675_MOESM2_ESM.docx-9-GATA3

Genes (17): IFT140, INVS, INTU, IFT172, KIF7, IFT74, IFT80, IQCB1, INPP5E, KIAA0753, IFT81, KATNIP, KIAA0586, ITGA8, JAG1, IFT122, KIF14
Column: 10157_2025_2675_MOESM2_ESM.docx-9-IFT57

Genes (17): MUC1, NPHP1, MKS1, LRIG2, NPHP3, LZTFL1, MKKS, MYLK, NOTCH2, MAFB, MYL9, LRP5, NEK1, LMX1B, NEK8, MYH11, MAPKBP1
Column: 10157_2025_2675_MOESM2_ESM.docx-9-LMOD1

Genes (17): REN, OCRL, PBX1, PKD2, SALL1, RET, ROBO1, PDE6D, ROBO2, NRIP1, PIBF1, PKD1, PKHD1, OFD1, PAX2, PAX8, RPGRIP1L
Column: 10157_2025_2675_MOESM2_ESM.docx-9-NPHP4

Genes (17): TMEM138, SUFU, TMEM107, SDCCAG8, SOX17, SIX1, TCTN3, TCTN1, SCLT1, SIX2, TBX18, SIX5, SEC61A1, DYNLT2B, TCTN2, TBX1, TMEM67
Column: 10157_2025_2675_MOESM2_ESM.docx-9-SARS2

Genes (17): TMEM237, TRIM32, WDR19, TOGARAM1, UPK3A, UMOD, TNXB, TTC8, TSC1, TSC2, TTC21B, VANGL2, WDPCP, IFT54, TMEM231, TXNDC15, TMEM218
Column: 10157_2025_2675_MOESM2_ESM.docx-9-TMEM216

Genes (6): XPNPEP3, DYNC2I1, WT1, WNT4, WDR35, ZNF423
Column: 10157_2025_2675_MOESM2_ESM.docx-9-WDR34

Paper: PMC12441061
